Paper: PMC8648452
Gene lists read by software from the paper's tables and supplementary files (Rummagene). Names were converted to human gene symbols, whatever the organism studied; row order is not kept.

Column: 5538756.f1.docx-1-MCC; 5538756.f1.docx-1-DMNC; 5538756.f1.docx-1-MNC
Caption: Figure S1: workflow of the study. Figure S2: P3H1 is a risk factor for OS and DFS in the TCGA CRC dataset. Table S1: clinical and pathological characteristics of the patients. Table S2: top 5 hub proteins of MCODE 3 in different methods of CytoHubba plugin  Click here for additional data file
Genes (5): FKBP10 SERPINH1 PLOD2 CRTAP P3H1

Column: 5538756.f1.docx-1-Clustering_coefficient
Genes (5): SERPINH1 NCF4 P3H1 PLOD1 MNDA
